Source: Rummagene, which extracts columns of genes from supplementary tables. Genes are given as human symbols even where the study used another organism, and not in the table's order.

Genes (9): C2, C3, C4A, C5, C6, C7, CD1A, CD2, CD4
Column: v1.xml-Table_1-Level_of_SCI

Paper: PMC4887317
